Source: Rummagene, which extracts columns of genes from supplementary tables. Genes are given as human symbols even where the study used another organism, and not in the table's order.

Genes (12): APC, FLCN, MLH1, PMS2, PRKAB1, RAD50, RFC1, RIPK1, SIN3A, STK11, TIRAP, XRCC4
Column: pone.0327773.s005.pdf-0-Gene

Paper: PMC12286384
